Paper: PMC12819645
Gene lists read by software from the paper's tables and supplementary files (Rummagene). Names were converted to human gene symbols, whatever the organism studied; row order is not kept.

Column: fpsyt-16-1697383.nxml-Table_3-Gene
Genes (31): LOC102724971 ETV3 FLNA IGFBP7 PRTN3 ITGA2 YWHAZ RAP1B YWHAB MPO ADAMTSL2 TPM4 ACTN1 SAA1 L1CAM DNAAF1 LPA DLST TAGLN2 KRT4 WDHD1 CPLANE1 PFN1 GSS ITGAM ANTXR2 COMP FERMT3 ANTXR1 CST4 DDX55
